Source: Rummagene, which extracts columns of genes from supplementary tables. Genes are given as human symbols even where the study used another organism, and not in the table's order.

Genes (5): GCLC GCLM GSTM1 GSTP1 GSTT1
Column: raon-55-179.nxml--Polymorphism; raon-55-179.nxml--Unnamed_0

Paper: PMC8042823
